Paper: PMC6041169
Source: Rummagene, which extracts columns of genes from supplementary tables. Genes are given as human symbols even where the study used another organism, and not in the table's order.

Column: v1.xml-Table_1-Gene
Genes (6): CD36, HTRA4, SERPINA3, SLC2A3, SLC51A, TNFRSF1A
